Paper: PMC6538246
Gene lists read by software from the paper's tables and supplementary files (Rummagene). Names were converted to human gene symbols, whatever the organism studied; row order is not kept.

Column: pone.0217497.s006.xlsx-Sheet1-TF
Caption: up- and down- regulated genes using oPOSSUM-3 software in Single-Site Analysis (SSA) mode [24] (**S6 Table**)  Transcription factor binding sites in DEGs.(XLSX)  Click here for additional data file
Genes (63): ARID3A CEBPA CREB1 CTCF E2F1 EBF1 ELF5 ELK1 ELK4 ESR1 ESR2 FEV FOXA1 FOXD1 FOXF2 FOXI1 FOXO3 GABPA HINFP HLF HNF1A HNF1B HNF4A HOXA5 INSM1 IRF1 IRF2 JUN MAX MEF2A NFATC2 NFE2L2 NFIL3 NFKB1 NFYA NHLH1 NKX3-1 NR2F1 NR3C1 NR4A2 PBX1 PLAG1 PPARG REL RELA REST RREB1 RUNX1 SOX9 SP1 SPI1 SPIB SRF SRY STAT1 TBP TBXT TEAD1 TP53 USF1 YY1 ZEB1 ZNF354C

Column: pone.0217497.s007.xlsx-A3SS-ensg_id
Caption: spliced isoform expression and confidence intervals using Ψ values and Bayes factors, respectively [25] (**S7 Table**)  MISO events.(XLSX)  Click here for additional data file
Genes (137): ACHE ACOT8 ACSL4 ADGRB2 AKAP7 ALG13 ALKBH2 ANKRD42 ARID1A ARMCX4 ATP13A1 AZIN2 BRSK2 BUB3 C1orf159 CACNA1H CANT1 CCDC136 CCDC24 CDK4 CEP97 CHD3 CLASP1 CLUH CMTM7 CPLANE1 CREBZF CUX1 CYP2R1 DCXR DDX11 DEPDC4 DFFB DRC4 E2F5 EDA2R EIF1AD EPN1 EPN2 ERI2 EXO1 FAM135A FAM219B FASTKD3 FBXW2 FLII FMR1 G3BP1 GALK2 GAS2L1 GATA4 GIT2 GLI2 GSTP1 HAUS3 HDAC7 HECTD1 HNRNPC HSD17B6 IDI1 ING4 INTS11 INTU IRX4 KATNB1 KBTBD4 KCNMA1 KCTD10 KCTD15 KLHDC4 LDAF1 LETM2 MARF1 MARK2 MECOM MOV10 N4BP2 NFYC NLRX1 NPAS2 NR4A2 OFD1 PEX1 PFDN5 PIH1D1 PKP4 PLA2G6 PMS2 PRKACB PRPF39 RABL2A RAET1G RALGDS RNH1 RPL22L1 RTN3 RYK SGSM2 SLC25A6 SLC26A6 SLC30A10 SLC37A3 SLC7A6OS SNX22 SRPK1 SRSF11 SUGP1 SUPT20H TAF1A TBCEL TEX2 TLK2 TM7SF2 TM9SF4 TMCC1 TMEM171 TOX3 TRMT13 TRMT44 TTLL7 TUBGCP4 UROD VEZT VGLL3 WSB1 YWHAZ ZBTB49 ZC3H11A ZDHHC11 ZFP30 ZFP69 ZFYVE21 ZFYVE27 ZNF133 ZNF35 ZNF711 ZNF714

Column: pone.0217497.s007.xlsx-A3SS-gsymbol
Caption: spliced isoform expression and confidence intervals using Ψ values and Bayes factors, respectively [25] (**S7 Table**)  MISO events.(XLSX)  Click here for additional data file
Genes (137): ACHE ACOT8 ACSL4 ADGRB2 AKAP7 ALG13 ALKBH2 ANKRD42 ARID1A ARMCX4 ATP13A1 BRSK2 BUB3 C1orf159 CACNA1H CANT1 CCDC136 CCDC24 CDK4 CEP97 CHD3 CLASP1 CMTM7 CPLANE1 CREBZF CUX1 CYP2R1 DCXR DDX11 DEPDC4 DFFB DRC4 E2F5 EDA2R EIF1AD EPN1 EPN2 ERI2 EXO1 FAM135A FAM219B FASTKD3 FBXW2 FLII FMR1 G3BP1 GALK2 GAS2L1 GATA4 GIT2 GLI2 GSTP1 HAUS3 HDAC7 HECTD1 HNRNPC HSD17B6 IDI1 ING4 INTS11 INTU IRX4 KATNB1 KBTBD4 KCNMA1 KCTD10 KCTD15 KLHDC4 LDAF1 LETM2 MARF1 MARK2 MECOM MOV10 N4BP2 NFYC NLRX1 NPAS2 NR4A2 OFD1 PEX1 PFDN5 PIH1D1 PKP4 PLA2G6 PMS2 PRKACB PRPF39 RABL2A RAET1G RALGDS RNH1 RPL22L1 RTN3 RYK SGSM2 SLC25A6 SLC26A6 SLC30A10 SLC37A3 SLC7A6OS SNX22 SRPK1 SRSF11 SUGP1 SUPT20H SYNRG TAF1A TBCEL TEX2 TLK2 TM7SF2 TM9SF4 TMCC1 TMEM171 TOX3 TRMT13 TRMT44 TTLL7 TUBGCP4 UROD VEZT VGLL3 WSB1 YWHAZ ZBTB49 ZC3H11A ZDHHC11 ZFP30 ZFP69 ZFYVE21 ZFYVE27 ZNF133 ZNF177 ZNF35 ZNF711 ZNF714

Column: pone.0217497.s007.xlsx-A5SS-ENSG00000196628; pone.0217497.s007.xlsx-A5SS-TCF4
Caption: spliced isoform expression and confidence intervals using Ψ values and Bayes factors, respectively [25] (**S7 Table**)  MISO events.(XLSX)  Click here for additional data file
Genes (108): ADAM15 ADPRM AKT2 ALG13 AP4M1 B3GALNT1 BCL2L11 BMF CARD19 CDKN2AIP CEP170 CHD3 CHD9 CLK3 CLK4 CPEB2 CPSF7 CTNND1 CTSL CTTNBP2 DDX51 DMPK DPH7 DRAM2 DUS4L EEF2K EME1 ERCC3 ESYT3 ETF1 FAM219B FBXL19 FIBP FIGNL1 FUZ GAA GORAB GTF3C1 HNRNPH1 HYAL2 IFTAP INTS6L IP6K2 KAT2A KBTBD2 KLHL17 KLHL24 KMT2C LRRC23 METTL23 MID1 MIF4GD MIGA2 MRE11 NAXD NCBP3 NSUN4 NXPE3 PAIP1 PAN2 PARK7 PAXBP1 PCF11 PCNT PDXK PEX5 PFDN5 PLCXD1 PLEKHH3 PNISR PPP1R35 PPP4R3A PWWP2B QRICH1 RABGAP1L RASA4B RECQL RIOK3 ROBO3 RPL12 RPP21 RPS3 RWDD2B SCARB1 SH2B1 SLC37A4 SPHK1 STK11IP SUPT7L SURF2 TMEM208 TNFAIP2 TRAPPC4 TSPAN4 TTC14 TTC23 TTI2 UNKL USP54 WDR53 WDR73 WDR90 YIF1B YY1AP1 ZC3H11A ZDHHC4 ZMYND8 ZSCAN31

Column: pone.0217497.s007.xlsx-MXE-ensg_id
Caption: spliced isoform expression and confidence intervals using Ψ values and Bayes factors, respectively [25] (**S7 Table**)  MISO events.(XLSX)  Click here for additional data file
Genes (92): ABCD4 ABI2 ACHE AGER ANKRD10 ARIH2 ASH2L ATG12 CASK CCDC66 CCM2 CCNDBP1 CDK10 CDKL3 CGREF1 CPSF7 CTNS DAGLB DCAF6 DERL2 DONSON DTNB EEF1D ELMOD3 EPB41L2 FAM184A FGFR2 FHIP1A GABPB1 GIT2 GTPBP10 HARS2 HLA-DMB HMGN1 HNRNPC HNRNPH1 HPS5 IGSF9 IP6K2 JADE2 LARP4 MDM2 MEF2D MICAL3 MLH1 MVB12A NPIPB4 NPIPB5 NPRL3 OPN3 PCID2 PIGF PMS1 PPP2R3C PRKAG1 PRUNE1 PTK2 RAD17 RBM39 RFC5 RMDN1 RNF121 RNF43 SCFD1 SCMH1 SEMA4D SETD5 SETD9 SLC25A19 SNCAIP SNUPN STRN3 SUSD1 SYVN1 TASOR2 TCF7L2 THEMIS2 TMEM39B TP73 TRA2A TTC23 TTF2 VEGFA WDR20 WDR25 WDR81 XRRA1 YIPF1 YWHAH YY1AP1 ZNF655 ZNF821

Column: pone.0217497.s007.xlsx-MXE-gsymbol
Caption: spliced isoform expression and confidence intervals using Ψ values and Bayes factors, respectively [25] (**S7 Table**)  MISO events.(XLSX)  Click here for additional data file
Genes (92): ABCD4 ABI2 ACHE AGER ANKRD10 ARIH2 ASH2L ATG12 CASK CCDC66 CCM2 CCNDBP1 CDK10 CDKL3 CGREF1 CPSF7 CTNS DAGLB DCAF6 DERL2 DISC1 DONSON DTNB EEF1D ELMOD3 EPB41L2 FAM184A FGFR2 FHIP1A GABPB1 GIT2 GTPBP10 HARS2 HLA-DMB HMGN1 HNRNPC HNRNPH1 HPS5 IGSF9 IP6K2 JADE2 LARP4 MDM2 MEF2D MICAL3 MLH1 MVB12A NPIPB3 NPRL3 OPN3 PCID2 PIGF PMS1 PPP2R3C PRKAG1 PRUNE1 PTK2 RAD17 RBM39 RFC5 RMDN1 RNF121 RNF43 SCFD1 SCMH1 SEMA4D SETD5 SETD9 SLC25A19 SNCAIP SNUPN STRN3 SUSD1 SYVN1 TASOR2 TCF7L2 THEMIS2 TMEM39B TP73 TRA2A TTC23 TTF2 VEGFA WDR20 WDR25 WDR81 XRRA1 YIPF1 YWHAH YY1AP1 ZNF655 ZNF821

Column: pone.0217497.s007.xlsx-RI-ensg_id
Caption: spliced isoform expression and confidence intervals using Ψ values and Bayes factors, respectively [25] (**S7 Table**)  MISO events.(XLSX)  Click here for additional data file
Genes (208): ABL2 ACADVL ALS2CL ANK3 ANKZF1 AP1G2 APC2 ARGLU1 ARHGEF18 ARHGEF4 ARL16 ARRDC1 ASTE1 ATAT1 ATF3 ATRIP ATRX ATXN2L ATXN7L2 BCKDHB BCKDK BEND7 BRD1 BRWD1 BUB3 C14orf93 C4A C4B CALCOCO1 CANT1 CAPRIN2 CARD9 CCDC74B CCNL2 CD160 CD247 CDK10 CDK17 CDK20 CENPT CEP350 CHTOP CLK1 CLK4 CNOT3 COL17A1 CSTF2 CTNNB1 CXCL12 DALRD3 DCAF7 DCXR DDX11 DDX5 DDX51 DFFB DGCR8 DIS3L2 DLG1 DNAH10 DRG2 DUSP28 DXO EIF3C ELP5 EME1 EPHB6 ERICH1 EWSR1 FAABTP FAHD2B FAM135A FASTK FNBP1L FRMD5 FYCO1 GATD1 GGA2 GGA3 GLYCTK GLYR1 HAGHL HCFC1R1 HLA-DOB HMGN2 HNRNPH3 IDH3B IFT122 IKBKB INTS11 IP6K2 KHDC4 KIAA1217 LUC7L3 MAP3K12 MBD6 MICALL2 MOV10 MRRF MTMR11 MUS81 MVD NAPRT NCK1 NELFCD NFATC4 NIT1 NKTR NME3 NOL3 NPR2 NPRL2 NR2C1 NR2C2 NSD1 OBSL1 OTUD5 OXSM P3H1 PABPC1 PCNX2 PCSK7 PCYT1A PDE4D PDK1 PHF8 PHRF1 PIDD1 PKD1 PLCD1 PLEKHH2 PMEL POFUT2 POP5 PPFIBP2 PQBP1 PSMD4 PTK7 PTPRA PTPRM RAB26 RALGDS RBM19 RBM3 RBM6 REC8 RNF213 RPL10A RPS17 RPS21 RSRC2 RSRP1 RUFY1 SAT2 SEC31B SELENBP1 SETD5 SF1 SFI1 SGSM3 SHPRH SLC25A1 SLC25A45 SLC29A1 SLC35A5 SLC37A2 SLC37A4 SLC75A1 SMARCD3 SMC4 SNRPA1 SNX16 SPHK1 STING1 SYNGR1 SZT2 TAF1C TANC1 TAOK2 TCEA2 TEX10 THBS3 TIAL1 TIMCC TLN2 TMEM234 TMEM41B TOP3B TPCN1 TRA2A TREX1 TRIM16 TRMU TRPC4 TSNAXIP1 TTC14 TTI2 UVSSA VARS2 WDR73 WDR83 ZBED11 ZBTB21 ZMYM2 ZNF232 ZNF438 ZSWIM7 ZSWIM8

Column: pone.0217497.s007.xlsx-RI-gsymbol
Caption: spliced isoform expression and confidence intervals using Ψ values and Bayes factors, respectively [25] (**S7 Table**)  MISO events.(XLSX)  Click here for additional data file
Genes (210): ABL2 ACADVL ALS2CL ANK3 ANKZF1 AP1G2 APC2 ARGLU1 ARHGEF18 ARHGEF4 ARL16 ARRDC1 ASTE1 ATAT1 ATF3 ATRIP ATRX ATXN2L ATXN7L2 BCKDHB BCKDK BEND7 BRD1 BRWD1 BUB3 C14orf93 C4A C4B CALCOCO1 CANT1 CAPRIN2 CARD9 CCDC74B CCNL2 CD160 CD247 CDK10 CDK17 CDK20 CENPT CEP350 CHTOP CLK1 CLK4 CNOT3 COL17A1 CSTF2 CTNNB1 CXCL12 DALRD3 DCAF7 DCXR DDX11 DDX5 DDX51 DFFB DGCR8 DIS3L2 DLG1 DNAH10 DRG2 DUSP28 DXO EIF3C ELP5 EME1 EPHB6 ERICH1 EWSR1 FAABTP FAHD2B FAM135A FASTK FNBP1L FRMD5 FYCO1 GALT GATD1 GGA2 GGA3 GLYCTK GLYR1 HAGHL HCFC1R1 HLA-DOB HMGN2 HNRNPH3 IDH3B IFT122 IKBKB INTS11 IP6K2 KHDC4 KIAA1217 LUC7L3 MAP3K12 MBD6 MICALL2 MOV10 MRRF MTMR11 MUS81 MVD NAPRT NCK1 NELFCD NFATC4 NIT1 NKTR NME3 NOL3 NPR2 NPRL2 NR2C1 NR2C2 NSD1 OBSL1 OTUD5 OXSM P3H1 PABPC1 PCNX2 PCSK7 PCYT1A PDE4D PDK1 PHF8 PHRF1 PIDD1 PKD1 PLCD1 PLEKHH2 PMEL POFUT2 POP5 PPFIBP2 PQBP1 PSMD4 PTK7 PTPRA PTPRM RAB26 RALGDS RBM19 RBM3 RBM6 REC8 RNF213 RPL10A RPS17 RPS21 RSRC2 RSRP1 RUFY1 SAT2 SEC31B SELENBP1 SETD5 SF1 SFI1 SGSM3 SHPRH SLC25A1 SLC25A45 SLC29A1 SLC35A5 SLC37A2 SLC37A4 SLC75A1 SMARCD3 SMC4 SNRPA1 SNX16 SOD2 SPHK1 STING1 SYNGR1 SZT2 TAF1C TANC1 TAOK2 TCEA2 TEX10 THBS3 TIAL1 TIMCC TLN2 TMEM234 TMEM41B TOP3B TPCN1 TRA2A TREX1 TRIM16 TRMU TRPC4 TSNAXIP1 TTC14 TTI2 UVSSA VARS2 WDR73 WDR83 ZBED11 ZBTB21 ZMYM2 ZNF232 ZNF438 ZSWIM7 ZSWIM8

Column: pone.0217497.s007.xlsx-SE-ensg_id
Caption: spliced isoform expression and confidence intervals using Ψ values and Bayes factors, respectively [25] (**S7 Table**)  MISO events.(XLSX)  Click here for additional data file
Genes (547): ABCD3 ABHD11 ACACB ACIN1 ACLY ADAM23 ADAMTS13 ADGRB2 ADGRE5 ADGRL2 ADORA1 AFTPH AGAP3 AGTR1 AKT2 ALCAM ALDOA ALKBH3 ALOX12B AMBRA1 ANKIB1 ANKRD6 AP4M1 APAF1 APC APTX ARF4 ARGLU1 ARHGEF10 ARL13B ARMC6 ARRB2 ARSK ATF2 ATP11C ATP2C1 ATP6V0D1 ATXN1 ATXN2 AXIN2 AZIN2 BAG1 BANP BAZ2B BBC3 BCHE BCL2L11 BCS1L BEND6 BPTF BRD8 BRD9 BRSK2 BTBD1 BTD BTN3A2 C1QTNF1 C1RL C21orf58 C7orf57 C8orf58 CABYR CAMTA1 CAPN15 CAPS2 CARM1 CCDC110 CCDC14 CCDC62 CCDC66 CCDC88B CCND3 CDADC1 CDK19 CDK20 CDKL3 CEP126 CEP131 CEP164 CEP250 CEP290 CEP295 CERS4 CERT1 CFAP20DC CFAP298 CFAP298-TCP10L CHD1L CHD6 CHFR CHTF8 CKMT1B CLASP1 CLK2 COA1 COPB2 COQ9 CPEB2 CPLANE2 CPNE7 CPSF7 CPT1C CR2 CREM CSPP1 CTNND1 CUZD1 CYB561D1 DAGLB DALRD3 DCAF6 DCLRE1B DCUN1D2 DDB2 DDHD1 DDX11 DENND4A DEPDC4 DGKH DHDDS DHX9 DICER1 DLG3 DMPK DNAJC12 DNAJC24 DNAJC5 DNM1L DONSON DOP1A DPP7 DPP8 DPY19L4 DPYSL4 DRC4 DUS4L DUSP10 ECHDC2 EDC3 EEF1D EFNA1 EFNA3 EIF4A2 EIF4B EIF4G2 EMC2 EME1 EMSY EP400 ERBIN ERC1 ERCC6L2 ERICH5 ESCO1 ESD ESPL1 ETS2 EVA1C EWSR1 EXOG FAM114A2 FAM135A FAM13B FAM184A FAM193B FAM219B FANCM FBXO38 FBXO44 FBXW11 FDXR FGFR2 FHL2 FHOD3 FIP1L1 FKBP7 FLNB FMNL2 FMNL3 FNBP4 FNDC4 FOXN2 FOXP2 GOLGA4 GOLGB1 GORAB GPBP1 GPHRB GPR137C GTF2H2 GUCD1 GUSB HARS2 HCFC1 HDAC7 HEXD HIBCH HIPK3 HIRIP3 HLA-DMB HMGN1 HMMR HMOX2 HNRNPD HNRNPDL HNRNPH1 HP1BP3 IDE IFFO1 IFTAP IKBKB IL18R1 IMPDH1 ING4 IQCH ISL2 ISYNA1 ITGB1 IVNS1ABP JADE2 KAT6A KDM3A KDM6A KIAA0232 KIAA1191 KIAA1958 KIF21A KIF23 KIF27 KLHL2 KLHL24 KMT2A KRIT1 LARP1 LDLRAD4 LENG8 LETM2 LIN54 LMBR1 LMBR1L LOXL3 LRP8 LRRC23 LSM14B LSS LTBP1 LTBP3 LUC7L MACO1 MAN1C1 MANBA MAP3K8 MAPKAP1 MARCHF2 MARK2 MAX MBD1 MBNL1 MBOAT7 MCM9 MECOM MED12L MEIS2 MESD METTL22 MFF MGME1 MITD1 MLH1 MMS19 MPHOSPH9 MPZL1 MRTFA MTHFD2L MTMR1 MYLK N4BP2 N4BP2L2 NAB2 NAPRT NASP NBPF3 NCALD NCOA1 NCOR1 NCOR2 NDC80 NDUFA3 NDUFAF6 NDUFC1 NEDD1 NEIL1 NEK1 NFIB NFRKB NFYA NGLY1 NHSL1 NIPA2 NISCH NKD2 NME6 NMNAT3 NPHP3 NPIPB4 NPIPB5 NPM1 NPRL3 NR4A3 NRF1 NRM NSD2 OARD1 OBSL1 OPTN ORMDL1 OSBPL10 P4HA1 P4HB PACRGL PAM PAPPA PARP16 PARPBP PATL1 PCDH19 PCM1 PDE8A PDHA1 PDPR PECR PEX1 PHF20L1 PI4KB PKIG PLA2G7 PLAGL1 PLCL1 PML POGZ POLL PPIE PPM1A PPM1N PPP1CA PPP1R35 PPP2R2A PPT2 PPWD1 PRDM10 PRDM6 PRPF38B PRR3 PRUNE1 PTBP1 PTK2 PTP4A3 PUDP QRFPR QTRT2 RAB5A RABL2A RBM10 RBM26 RBM39 RBM41 RBM45 RBM4B RDH11 RECQL REV3L RFESD RFX2 RFX3 RGPD8 RHBDD2 RHOT1 RLN2 RMDN1 RNF14 RNF182 RNF24 RNFT1 RNMT RPGRIP1L RPL36 RPS3 RSRC2 RSRP1 RUNX1T1 RWDD1 RWDD2B S100A13 SAP30L SAXO2 SCMH1 SCML1 SCPEP1 SEC31A SEC31B SEMA4D SENP5 SETD5 SETDB2 SETMAR SF3B1 SFI1 SH3BP1 SH3D19 SH3YL1 SHPRH SIGIRR SLC20A1 SLC29A1 SLC30A3 SLC33A2 SLC35A3 SLC37A4 SLC60A1 SLC9B2 SMAD5 SMG1 SMG7 SMN2 SNCAIP SNRK SNRPA1 SNU13 SON SOS1 SOX30 SP4 SPATA18 SPDYA SREK1 SRP19 SRSF11 ST3GAL6 ST7L STAG2 STAMBP STOML1 STRN3 SULF1 SUPT7L SUV39H2 TAF1 TAMM41 TANGO2 TARBP1 TARBP2 TBC1D15 TBC1D23 TBC1D25 TBL2 TCERG1 THEM4 TINF2 TLK2 TMCC1 TMEM18 TMEM260 TMEM267 TMEM39A TMUB2 TNC TNIK TNK2 TNRC18 TNRC6C TOP3B TOR2A TOX2 TP53BP1 TP53INP1 TP73 TPD52L1 TPP2 TRA2A TRA2B TRAPPC12 TRIP6 TRMT2B TRMU TRPC1 TRPT1 TSEN15 TSN TTC13 TTC23 TTI2 TTLL11 TUBD1 TUBGCP4 TULP4 UAP1 UAP1L1 UBAP2L UBE2K UBOX5 UBXN2B UQCC6 VCAN VEZT VRK2 WAC WARS1 WASF1 WASHC1 WDR20 WDR27 WDR35 WDR73 WSB1 XPNPEP3 YDJC ZCCHC10 ZEB1 ZFAND1 ZFTRAF1 ZFX ZHX3 ZKSCAN5 ZMAT3 ZNF142 ZNF18 ZNF195 ZNF211 ZNF227 ZNF268 ZNF273 ZNF37A ZNF384 ZNF507 ZNF561 ZNF569 ZNF589 ZNF598 ZNF615 ZNF618 ZNF655 ZNF75A ZNF92 ZNG1B ZNRD2 ZSCAN21 ZSCAN31

Column: pone.0217497.s007.xlsx-SE-gsymbol
Caption: spliced isoform expression and confidence intervals using Ψ values and Bayes factors, respectively [25] (**S7 Table**)  MISO events.(XLSX)  Click here for additional data file
Genes (546): ABCD3 ABHD11 ACACB ACIN1 ACLY ADAM23 ADAMTS13 ADGRB2 ADGRL2 ADORA1 AFTPH AGAP3 AGTR1 AKT2 ALCAM ALDOA ALKBH3 ALOX12B AMBRA1 ANKIB1 ANKRD6 AP4M1 APAF1 APC APTX ARF4 ARGLU1 ARHGEF10 ARL13B ARMC6 ARRB2 ARSK ATF2 ATP11C ATP2C1 ATP6V0D1 ATXN1 ATXN2 AXIN2 BAG1 BAHCC1 BANP BAZ2B BBC3 BCHE BCL2L11 BCS1L BEND6 BPTF BRD8 BRD9 BRSK2 BTBD1 BTD BTN3A2 C1QTNF1 C1RL C21orf58 C7orf57 C8orf58 CABYR CAMTA1 CAPN15 CAPS2 CARM1 CCDC110 CCDC14 CCDC62 CCDC66 CCDC88B CCND3 CDADC1 CDK19 CDK20 CDKL3 CEP126 CEP164 CEP250 CEP290 CEP295 CERS4 CERT1 CFAP20DC CFAP298 CHD1L CHD6 CHFR CHTF8 CKMT1B CLASP1 CLK2 COA1 COPB2 COQ9 CPEB2 CPLANE2 CPNE7 CPSF7 CPT1C CR2 CREM CSPP1 CTNND1 CUZD1 CYB561D1 DAGLB DALRD3 DCAF6 DCLRE1B DCUN1D2 DDB2 DDHD1 DDX11 DENND4A DEPDC4 DGKH DHDDS DHX9 DICER1 DLG3 DMPK DNAJC12 DNAJC24 DNAJC5 DNM1L DONSON DOP1A DPP7 DPP8 DPY19L4 DPYSL4 DRC4 DUS4L DUSP10 ECHDC2 EDC3 EEF1D EFNA1 EFNA3 EIF4A2 EIF4B EIF4G2 EMC2 EME1 EMSY EP400 ERBIN ERC1 ERCC6L2 ERICH5 ESCO1 ESD ESPL1 ETS2 EVA1C EWSR1 EXOG FAM114A2 FAM135A FAM13B FAM184A FAM193B FAM219B FANCM FBXO38 FBXO44 FBXW11 FDXR FGFR2 FHL2 FHOD3 FIP1L1 FKBP7 FLNB FMNL2 FMNL3 FNBP4 FNDC4 FOXN2 FOXP2 GOLGA4 GOLGB1 GORAB GPBP1 GPHRB GPR137C GTF2H2 GUCD1 GUSB HARS2 HCFC1 HDAC7 HEXD HIBCH HIPK3 HIRIP3 HLA-DMB HMGN1 HMMR HMOX2 HNRNPD HNRNPDL HNRNPH1 HP1BP3 IDE IFFO1 IFTAP IKBKB IL18R1 IMPDH1 ING4 IQCH ISL2 ISYNA1 ITGB1 IVNS1ABP JADE2 KAT6A KDM3A KDM6A KIAA0232 KIAA1191 KIAA1958 KIF21A KIF23 KIF27 KLHL2 KLHL24 KMT2A KMT5C KRIT1 LARP1 LDLRAD4 LENG8 LETM2 LIN54 LMBR1 LMBR1L LOXL3 LRP8 LRRC23 LSM14B LSS LTBP1 LTBP3 LUC7L MACO1 MAN1C1 MANBA MAP3K8 MAPKAP1 MARK2 MAX MBD1 MBNL1 MBOAT7 MCM9 MECOM MED12L MEIS2 MESD METTL22 MFF MGME1 MITD1 MLH1 MMS19 MPHOSPH9 MPZL1 MRTFA MTHFD2L MTMR1 MYLK N4BP2 N4BP2L2 NAB2 NAPRT NASP NBPF20 NBPF3 NCALD NCOA1 NCOR1 NCOR2 NDC80 NDUFA3 NDUFAF6 NDUFC1 NEDD1 NEIL1 NEK1 NFIB NFRKB NFYA NGLY1 NHSL1 NIPA2 NISCH NKD2 NME6 NMNAT3 NPHP3 NPIPB3 NPM1 NPRL3 NR4A3 NRF1 NRM NSD2 OARD1 OBSL1 OPTN ORMDL1 OSBPL10 P4HA1 P4HB PACRGL PAM PAPPA PARP16 PARPBP PATL1 PCDH19 PCM1 PDE8A PDHA1 PDPR PECR PEX1 PHF20L1 PI4KB PKIG PLA2G7 PLAGL1 PLCL1 PML POGZ POLL PPIE PPM1A PPM1N PPP1CA PPP1R35 PPP2R2A PPT2 PPWD1 PRDM10 PRDM6 PRPF38B PRR3 PRRC2B PRUNE1 PTBP1 PTK2 PTP4A2 PTP4A3 PUDP PXMP2 QRFPR QTRT2 RAB5A RABL2A RBM10 RBM26 RBM39 RBM41 RBM45 RBM4B RDH11 RECQL REV3L RFESD RFX2 RFX3 RGPD8 RHBDD2 RHOT1 RLN2 RMDN1 RNF14 RNF182 RNF24 RNFT1 RNMT RPGRIP1L RPL36 RPS3 RSRC2 RSRP1 RUNX1T1 RWDD1 RWDD2B S100A13 SAP30L SAXO2 SCMH1 SCML1 SCPEP1 SEC31A SEC31B SEMA4D SENP5 SETD5 SETDB2 SETMAR SF3B1 SFI1 SH3BP1 SH3D19 SH3YL1 SHPRH SIGIRR SLC20A1 SLC29A1 SLC30A3 SLC33A2 SLC35A3 SLC37A4 SLC60A1 SLC9B2 SMAD5 SMG1 SMG7 SMN2 SNCAIP SNRK SNRPA1 SNU13 SON SOS1 SOX30 SP4 SPATA18 SPDYA SREK1 SRP19 SRSF11 ST3GAL6 ST7L STAG2 STAMBP STOML1 STRN3 SULF1 SUPT7L SUV39H2 TAF1 TAMM41 TANGO2 TARBP1 TARBP2 TBC1D15 TBC1D23 TBC1D25 TBL2 TCERG1 THEM4 TINF2 TLK2 TMCC1 TMEM18 TMEM260 TMEM267 TMEM39A TMUB2 TNC TNIK TNK2 TNRC18 TNRC6C TOP3B TOR2A TOX2 TP53BP1 TP53INP1 TP73 TPD52L1 TPP2 TRA2A TRA2B TRAPPC12 TRIP6 TRMT2B TRMU TRPC1 TRPT1 TSEN15 TSN TTC13 TTC23 TTI2 TTLL11 TUBD1 TUBGCP4 TULP4 UAP1 UAP1L1 UBAP2L UBE2K UBOX5 UBXN2B UQCC6 VCAN VEZT VRK2 WAC WARS1 WASF1 WDR20 WDR27 WDR35 WDR73 WSB1 XPNPEP3 YDJC ZCCHC10 ZEB1 ZFAND1 ZFTRAF1 ZFX ZHX3 ZKSCAN5 ZMAT3 ZNF142 ZNF18 ZNF195 ZNF211 ZNF227 ZNF268 ZNF273 ZNF37A ZNF384 ZNF507 ZNF561 ZNF569 ZNF589 ZNF598 ZNF615 ZNF618 ZNF655 ZNF75A ZNF92 ZNG1B ZNRD2 ZSCAN21 ZSCAN31
